Paper: PMC7381825
Source: Rummagene, which extracts columns of genes from supplementary tables. Genes are given as human symbols even where the study used another organism, and not in the table's order.

Column: ott-13-6975.nxml--Probes
Caption: were selected as the candidate hub genes for the metastasis risk of the module (**Table 1**)  Hub Genes in the Module Related with Metastasis RiskGSAHSPBCO2C5orf15CA1CADM3DEFA1DEFA1BDEFA3FCN1FGFBP2FLJ20489GCGRHBDHMOX1HS3ST2IL8RBLILRA5LOC653600LTFMCOLN1MS4A6ERAB5CS100A12SERPINB2SLC40A1SLC4A1SPTA1
Genes (25): MS4A6E C5orf15 SLC40A1 SERPINB2 FCN1 SLC4A1 CXCR2 CADM3 SPTA1 FGFBP2 BCO2 DEFA1 LTF HBD S100A12 DEFA1B LILRA5 HS3ST2 HMOX1 MCOLN1 CA1 GCGR RAB5C AHSP DEFA3
